Source: Rummagene, which extracts columns of genes from supplementary tables. Genes are given as human symbols even where the study used another organism, and not in the table's order.

Genes (90): ACSL1, ACSL6, ALDH1B1, ALPI, ANXA1, ANXA10, ASB9, ATOH8, B4GALNT4, BMP7, BST2, C1QTNF1, C1QTNF12, CBLIF, CCND2, CDA, CDKN1C, CEMIP, CHRDL2, CHST4, CLDN15, CLIC3, CNKSR1, COCH, COL9A3, CPNE7, CREB3L1, CRIP1, CSDC2, CYP2D6, CYP4F12, CYSTM1, DOCK11, DYNC1I1, EFNA3, EGR1, EMB, FGGY, FJX1, FOXQ1, GJB3, GOLGA8B, GPC1, GPCPD1, GUCA2B, GYG2, HBEGF, HCAR2, HCAR3, HSD17B6, IER2, ITGA9, KLK7, KRABD1, LDHB, MAPK13, MMP7, MNMIP1, MOGAT3, MROH6, MS4A8, MSX2, NT5C3B, PCP4, PHLDA3, PI3, PLCB4, PMAIP1, PRRX2, PSAT1, PTGS1, PTK6, PTP4A3, QPCT, RASL10B, S100A10, SDCBP2, SEMA4G, SLC39A4, SLC51A, SLC67A1, SLC6A6, SLC7A7, SMPX, TFF2, TNNT1, VANGL2, VENTX, VWA1, ZNF503
Column: MCO2-6-e70492-s002.xlsx-1_mRNA_subtype-specific_gene-Gene

Genes (88): AAAS, ACVRL1, AKAP10, ANLN, ANO9, ATP2B4, BLOC1S5, BRAP, CD300A, CD5, CDAN1, CDC42EP4, CDHR2, CDHR5, CES3, COL12A1, COL21A1, COL4A2, CPNE8, CRYBG1, CSPG4, DHRS9, DPYSL4, DVL1, DYNLL2, DYNLT3, ENAH, ESYT3, EXOSC5, FASTKD5, FCGR2B, FERMT1, FLT1, GPC4, GUCA2A, H2AC21, HBE1, HHLA2, HLA-DQA2, HMGN2, IREB2, ITFG1, ITGB7, LAMA5, LMTK2, MAPK10, MFAP2, MFAP4, MOGAT2, MS4A1, MYADM, MYL6B, NCDN, NEXN, NPTN, PPP1R12A, PPP1R12C, RAB11B, RBPMS, RHOB, RNF121, RNF2, SDHC, SDSL, SLC26A6, SLC8A1, SMTN, SOWAHB, SPATA7, SPIRE1, STK40, STUM, SUMF1, SVIL, SYDE2, TCF7L2, TMEM164, TNC, TRAPPC1, TRIM36, TRMT11, TTC13, TUBB3, VIPAS39, WDR13, WFS1, YBX3, ZC2HC1A
Column: MCO2-6-e70492-s002.xlsx-2_protein_subtype-specific_gene-Gene

Genes (1145): A2M, A2ML1, ABCA1, ABCA10, ABCA12, ABCA2, ABCA3, ABCA9, ABCB5, ABCC12, ABCC4, ABCC5, ABCC9, ABI3BP, ACACB, ACAN, ACVR2A, ADAM23, ADAM32, ADAM33, ADAMTS10, ADAMTS12, ADAMTS16, ADAMTS19, ADAMTS2, ADAMTS20, ADAMTS3, ADAMTSL1, ADARB2, ADCY1, ADCY2, ADCY3, ADCY5, ADCY8, ADCY9, ADD2, ADGRA2, ADGRB1, ADGRB3, ADGRD1, ADGRL1, ADGRL2, ADRA2A, ADRB3, AFDN, AFF1, AFF3, AGAP1, AGBL1, AGBL2, AGBL4, AGRN, AHDC1, AHRR, AKAP8, AKAP9, ALAS1, ALDH6A1, ALLC, ALS2, ALS2CL, AMER1, AMIGO3, ANAPC1, ANK1, ANK2, ANKRD12, ANKRD17, ANKRD24, ANKRD26, ANKRD30BL, ANKRD31, ANKRD36C, ANO2, ANO3, ANTXR2, AP2A2, AP3B1, APC, APC2, APOA5, AQP7, AR, ARAP3, ARHGAP23, ARHGAP33, ARHGAP4, ARHGAP5, ARHGEF17, ARID1A, ARID2, ARID4A, ARID4B, ASCC3, ASH1L, ASTN1, ASXL2, ATAD2, ATAD2B, ATAD3B, ATAD5, ATF6B, ATG2A, ATG2B, ATM, ATP10A, ATP2B1, ATP2B2, ATR, AUTS2, B3GAT1, B4GALNT4, BAZ2A, BCAS3, BCL9, BCL9L, BCLAF1, BCORL1, BDP1, BICRA, BLM, BLTP1, BMP6, BMPR2, BMS1, BNC1, BNC2, BOC, BOD1L1, BPIFB2, BPIFB3, BRAF, BRAP, BRCA1, BRINP2, BRINP3, BRSK1, C5, CACNA1A, CACNA1B, CACNA1C, CACNA1E, CACNA1H, CACNA1I, CACNA1S, CACNA2D1, CAMSAP3, CAND2, CARD11, CARNS1, CASKIN2, CASZ1, CATSPERT, CC2D2A, CCDC136, CCDC141, CCDC158, CCDC174, CCDC178, CCDC27, CCDC80, CCSER1, CDC27, CDC42BPB, CDCA7, CDH10, CDH18, CDH19, CDH2, CDH20, CDH26, CDH4, CDH9, CDKL4, CDYL2, CEL, CELSR2, CELSR3, CEP170, CEP192, CEP290, CFAP43, CFAP46, CFTR, CHD1, CHD4, CHD5, CHD7, CHD8, CHD9, CHL1, CHRM2, CHST15, CIC, CILP2, CIT, CLASRP, CLCN7, CLMN, CLSTN2, CNDP1, CNGB3, CNTN1, CNTN5, CNTN6, CNTNAP3, CNTNAP5, COBL, COL11A1, COL12A1, COL15A1, COL19A1, COL1A2, COL20A1, COL22A1, COL24A1, COL27A1, COL3A1, COL4A1, COL4A2, COL4A3, COL4A4, COL5A1, COL5A2, COL5A3, COL6A1, COL6A2, COL6A5, COL6A6, COL9A2, COL9A3, CORIN, CPAMD8, CPAP, CPS1, CPT1C, CREBBP, CROCC, CSMD2, CSMD3, CSPG4, CSPP1, CT47B1, CTC1, CTNND2, CTTNBP2, CUL4B, CUL7, CUX2, CWF19L2, CYP2A13, CYP8B1, DAPK1, DBR1, DCAF13, DCAF4L2, DCDC1, DCHS1, DCHS2, DCTN1, DCX, DDHD1, DDX11, DDX31, DGAT1, DGKG, DGKZ, DHX57, DICER1, DISP3, DLC1, DLG2, DLG5, DLGAP2, DLGAP3, DMBT1, DMD, DMRTA2, DMXL2, DNAH14, DNAH6, DNAI3, DNAI4, DNHD1, DNM1L, DNMBP, DOCK10, DOCK11, DOCK2, DOCK3, DOCK6, DOCK8, DOCK9, DRD4, DSCAML1, DSP, DSPP, DTD2, DUOX2, DUS3L, DYNC1H1, DYNC2I1, DYSF, DZIP1L, EDAR, EFCAB5, EGFLAM, EGR3, EHBP1L1, EIF2B3, EIF4G1, EIF4G3, ELAPOR2, ELFN1, EML5, EML6, ENAM, EP300, EP400, EPB41L3, EPG5, EPHA10, EPHA5, EPHA6, EPHB1, EPX, ERBB2, ERBB3, ERBB4, ERMP1, ESPN, ESPNL, ESRP1, EVC2, EVI5L, EYS, FAF1, FAM120A, FAM124A, FAM133A, FAM135B, FAM13B, FAM184B, FAM186A, FAM193A, FAM47A, FAM47C, FAN1, FANCM, FASN, FBN1, FBN2, FBRSL1, FBXL7, FBXW10, FBXW10B, FBXW7, FGD5, FLG2, FLII, FLNC, FLRT2, FLT4, FMN1, FMN2, FMNL3, FN1, FNDC1, FOCAD, FOXD4L3, FOXK2, FRA10AC1, FREM1, FRG1, FRMD4A, FRMPD1, FRY, FRYL, FSHR, FSIP2, FXR1, G2E3, GAB4, GABRA5, GABRA6, GABRR1, GALNT17, GAREM2, GHR, GIPR, GJA8, GLI3, GLRB, GLYAT, GOLGA3, GOLGA4, GOLGA6L2, GOLGB1, GON4L, GPR101, GPR149, GPR158, GPR179, GPR68, GRB14, GREB1, GRIA1, GRIA4, GRID1, GRIK2, GRIK3, GRIK5, GRIN2A, GRIN2C, GRIN3A, GRM5, GRM7, GXYLT1, HACL1, HAS1, HDAC2, HDAC4, HDAC9, HEATR1, HECTD1, HECTD4, HECW1, HECW2, HERC1, HFM1, HIPK2, HIVEP1, HIVEP2, HIVEP3, HLA-A, HLA-B, HLA-C, HMCN2, HNRNPCL1, HPS1, HR, HTR4, HTT, HUWE1, HYDIN, ICE1, IFITM3, IFNLR1, IFT80, IGF1R, IGF2R, IGHMBP2, IGSF3, IGSF9B, IL16, IL17RB, IL21R, INA, INCENP, INO80, INO80D, INO80E, INPPL1, INTS1, IPO11, IQGAP1, IQGAP3, IQSEC2, IQSEC3, IRS1, IRS2, ITGA10, ITGAL, ITGAX, ITGB4, ITIH5, ITIH6, ITPR1, ITPR2, ITPRID1, ITSN1, JAG2, JAKMIP1, JCAD, JMJD1C, JMY, KALRN, KAT6A, KCNA3, KCNC2, KCNG2, KCNH1, KCNH5, KCNH7, KCNH8, KCNMA1, KCNQ3, KCNQ5, KCNT1, KCNT2, KDM2A, KDM3B, KDM4B, KDR, KEL, KIAA0825, KIAA1210, KIAA1549, KIAA1549L, KIDINS220, KIF13B, KIF1B, KIF21A, KIF26B, KIF2B, KIF5C, KLHDC7A, KLHL34, KLHL4, KLHL5, KMT2A, KMT2B, KNDC1, KRAS, KRT76, LAMA4, LAMB1, LAMC3, LCT, LIMCH1, LONRF2, LOXHD1, LOXL3, LPO, LPP, LRBA, LRP5, LRRC4, LRRC4C, LRRC53, LRRC66, LRRC7, LRRC9, LRRCC1, LRRIQ1, LRRK1, LRRK2, LRTM3, LTA4H, LTBP1, LTF, LY75, LYL1, MAGEC3, MAGEL2, MAGI1, MAP1A, MAP1B, MAP2, MAPK8IP2, MAPK8IP3, MASP1, MBD6, MCM3AP, MDC1, MDGA2, MDH1B, MED14, MEGF6, MEGF8, MGA, MGAM, MGAT4C, MGAT5B, MICAL3, MIDEAS, MINK1, MIS18BP1, MMP16, MN1, MON1A, MPDZ, MRC2, MSH3, MTCL1, MTOR, MTSS1, MUC12, MUC15, MUC19, MUC22, MUC4, MUC6, MUSK, MXRA5, MYCBP2, MYH10, MYH11, MYH13, MYH14, MYH15, MYH3, MYH6, MYH7, MYH7B, MYO10, MYO16, MYO18B, MYO3A, MYO3B, MYO7A, MYO7B, MYO9A, MYO9B, MYOF, MYOM3, MYT1L, NALCN, NALF1, NAP1L3, NAV1, NBEA, NBEAL1, NBEAL2, NBPF1, NBPF10, NBPF14, NBPF20, NCAM2, NCAPG2, NCOA1, NCOA4, NCOA6, NCOR2, NDN, NEBL, NECTIN3, NEDD4, NEFH, NEK10, NEURL4, NEXMIF, NFATC1, NFATC2, NFRKB, NHSL3, NIBAN3, NID1, NIN, NIPBL, NISCH, NKTR, NKX1-1, NLGN4X, NLRP1, NLRP10, NLRP12, NLRP3, NLRP8, NOD2, NOL8, NOS2, NOTCH1, NOTCH3, NPAP1, NR4A3, NRAP, NRG1, NRIP1, NRK, NRP1, NRXN1, NRXN2, NRXN3, NT5C2, NTRK3, NUFIP1, NUP210L, NUTM1, NWD1, OBSL1, ODAD2, OGDHL, OLFM2, OLFML2A, OR10R2, OR4C3, OR4K5, OR5H1, OR7C1, OSBPL5, OSMR, OTOF, OTOG, OTOGL, OTUD7A, OVCH1, OXR1, PABPC1, PACRG, PAK2, PALM2AKAP2, PAN2, PANX2, PAPPA, PAPPA2, PARP15, PARP4, PASK, PC, PCDH10, PCDH11X, PCDH11Y, PCDH15, PCDH17, PCDH18, PCDH7, PCDH8, PCDH9, PCDHA1, PCDHA11, PCDHA2, PCDHA3, PCDHA4, PCDHA6, PCDHA8, PCDHA9, PCDHB2, PCDHB4, PCDHGA5, PCDHGB1, PCDHGB2, PCDHGB6, PCNX1, PCNX2, PCNX3, PDE1C, PDE4D, PDS5B, PDXDC1, PDZD2, PDZRN4, PEAR1, PEG3, PER1, PGGHG, PHACTR4, PHF2, PHF3, PHLDB1, PHLDB2, PHLPP1, PI4KA, PICALM, PIDD1, PIEZO1, PIEZO2, PIK3C2A, PIK3CA, PIK3CD, PIK3R1, PKDREJ, PLA2R1, PLCB4, PLCE1, PLD2, PLEKHG2, PLEKHG5, PLEKHG6, PLIN4, PLOD1, PLPPR4, PLXNA1, PLXNA3, PLXNA4, PLXNB2, PLXNB3, PLXNC1, PNPLA6, POLE, POLN, POLRMT, POU3F3, PPAT, PPFIA2, PPL, PPP1R10, PPP1R26, PPP1R37, PPP1R3A, PPP2R3A, PRAG1, PRDM15, PRDM9, PRKCG, PRKDC, PRPF6, PRPF8, PRR12, PRR14L, PRR4, PRRC2C, PSD, PSG4, PSMA1, PTGS1, PTPN13, PTPN3, PTPRA, PTPRB, PTPRD, PTPRG, PTPRK, PTPRN2, PTPRS, PTPRT, PTPRZ1, PXDN, PXDNL, PZP, QTGAL, RAB3GAP2, RAD50, RANBP2, RAPGEF2, RBM27, RBM33, RBMX, RBMXL3, RBP3, RELCH, RELN, RERE, RET, REV3L, RGL3, RGPD4, RGS12, RHPN2, RIF1, RIMS1, RNF145, RNF31, RNF43, ROBO1, ROBO2, ROR2, ROS1, RPL22, RTL1, RTL9, RXFP2, RYR2, SACK1H, SALL1, SALL3, SAMD9, SARDH, SAXO1, SBF2, SBNO1, SCAF4, SCAI, SCAND3, SCAPER, SCARF2, SCN10A, SCN11A, SCN1A, SCN2A, SCN3A, SCN4A, SCN5A, SCN7A, SCN8A, SCN9A, SCUBE2, SDK1, SDK2, SEC16A, SEC23A, SEC31A, SEC63, SECISBP2L, SEMA5B, SENP1, SETBP1, SETD1B, SETX, SGCZ, SGO1, SHANK1, SHANK2, SHANK3, SHPRH, SIGLEC1, SIGLEC12, SIN3A, SIPA1L2, SIPA1L3, SKA3, SLC12A7, SLC17A6, SLC1A3, SLC23A2, SLC25A41, SLC26A1, SLC26A7, SLC32A1, SLC35F5, SLC35G2, SLC35G5, SLC44A5, SLC4A1, SLC4A3, SLC4A7, SLC5A1, SLC6A11, SLC6A3, SLC7A10, SLC7A11, SLC9A8, SLCO6A1, SLFN13, SLIT1, SLITRK1, SLITRK2, SLITRK4, SLITRK5, SLX4, SMAD2, SMAD3, SMAD4, SMARCA2, SMARCA4, SMARCC2, SMC4, SMG1, SND1, SON, SORCS1, SORCS3, SOS2, SOX9, SP140, SPAG17, SPART, SPATA31D1, SPDYE1, SPEF2, SPEG, SPEN, SPINK5, SPTA1, SPTBN1, SPTBN2, SPTBN4, SRCAP, STARD9, STC2, SULF2, SUZ12, SVEP1, SYCP1, SYCP2, SYNJ1, SYNJ2, SYT15, TAS1R2, TAS2R30, TASOR2, TBCK, TCERG1, TCF20, TCF7L2, TCHH, TDG, TEKT4, TENM1, TENM2, TENM3, TENM4, TERT, TEX15, TGFB3, TGFBR2, TGIF1, THBS2, THBS3, THOC2, THSD7B, THYN1, TIAM2, TLK1, TLL2, TLR9, TMC1, TMC3, TMEM131, TMEM132C, TMEM14B, TMEM200C, TMX3, TNC, TNK2, TNN, TNR, TNRC18, TNRC6A, TNRC6B, TNRC6C, TNXB, TONSL, TOP2B, TOPAZ1, TP53, TP53BP1, TPO, TPTE, TPTE2, TRANK1, TRDN, TRHDE, TRIM33, TRIM59, TRIM73, TRIM77, TRIO, TRIP11, TRIP12, TRPA1, TRPC4, TRPC7, TRPM1, TRPM2, TRPM3, TRPM5, TRPM6, TRPM7, TSHZ1, TSHZ3, TSPOAP1, TTC27, TTC28, TTC6, TTK, TTLL10, TTLL4, TUBB4A, TUBB6, TUBGCP3, TUBGCP6, TYK2, UBE2O, UBR3, UBR5, UFL1, ULK2, ULK4, UNC13C, UNC45B, UNC5C, UNC5D, UNC79, UNC80, UPF3A, URB1, USP19, USP32, USP34, USP35, USP48, USP6, USP8, UTP20, VCAN, VPS13A, VSIG10L, VWA8, VWDE, WASF1, WDFY3, WDFY4, WDR49, WDR72, WDR87, WDR90, WDR97, WHRN, WIZ, WNK1, WWC3, WWP1, XAB2, XPO4, XPOT, XRN1, ZAP70, ZBBX, ZBTB20, ZBTB4, ZBTB40, ZC3H13, ZDBF2, ZDHHC15, ZDHHC8, ZER1, ZFAT, ZFHX4, ZFP36L2, ZFP64, ZFPM1, ZFPM2, ZFYVE26, ZIC3, ZMYM4, ZNF189, ZNF208, ZNF285, ZNF292, ZNF335, ZNF382, ZNF43, ZNF469, ZNF483, ZNF493, ZNF526, ZNF530, ZNF536, ZNF541, ZNF608, ZNF616, ZNF646, ZNF668, ZNF677, ZNF695, ZNF708, ZNF71, ZNF716, ZNF729, ZNF831, ZNF865, ZNFX1, ZSCAN10, ZXDC
Column: MCO2-6-e70492-s010.xlsx-1_gene_mutation_frequency-Gene_Mutated

Genes (37): AKT1, AURKB, CAMK2A, CDK1, CDK2, CDK5, CDK7, CHEK1, CHEK2, CSNK2A1, DYRK2, GSK3B, HIPK2, MAPK1, MAPK14, MAPK3, MAPK8, MAPKAPK2, MARK2, MTOR, PAK1, PLK1, PRKAA1, PRKACA, PRKCA, PRKCD, PRKCE, PRKCI, PRKCQ, PRKD1, PRKG1, ROCK1, RPS6KA1, RPS6KA3, RPS6KB1, SGK1, SRC
Column: MCO2-6-e70492-s004.xlsx-3_KSEA_kinase_scores-Kinase_Gene

Genes (8): CDK1, CDK2, CSNK2A1, GSK3B, MAPK1, PRKACA, PRKCA, ROCK1
Column: MCO2-6-e70492-s004.xlsx-4_Kinase-phospho_pairs-Kinase

Paper: PMC12686132
